Paper: PMC11889595
Source: Rummagene, which extracts columns of genes from supplementary tables. Genes are given as human symbols even where the study used another organism, and not in the table's order.

Column: main.nxml-Table_3-Splicing_regulator
Genes (14): ELK1, ESRP1, MYC, NSRP1, PQBP1, PTBP1, RBM10, RBM4, RBM5, RBM6, SRPK2, SRSF1, SRSF2, SRSF3
